Source: Rummagene, which extracts columns of genes from supplementary tables. Genes are given as human symbols even where the study used another organism, and not in the table's order.

Genes (1762): PRDM1, DNMT3A, ID2, VHL, ITCH, CEACAM8, RYBP, LFNG, KDR, CXCL3, DUOX1, RUNX3, ACVR2A, CACNA2D1, SF3B1, LAMC3, TPI1, KDM5C, DDB2, TNN, HDAC4, POU2F2, PIK3CB, PYCR1, CD38, CD34, TOLLIP, FCN1, EFNA5, SH2D1A, FAAP24, KRT17, SOD1, COX6B1, TAPBP, IFNGR1, GNAQ, CCNB3, HLA-DQA1, MAP3K8, ID1, IL7, MAP2K1, ANKRD28, FEZ1, STAT1, CCL27, PDGFC, PPARG, CDKN1A, CCL13, SPA17, CD80, CXCL1, BATF, KEAP1, PKM, FCER1G, RRAD, CDH2, MAP2K6, ICAM2, TLR1, ATP5ME, SMO, MCL1, ELANE, CD3D, PIK3R3, IL2RA, ETV1, PRKX, CDC7, RIN1, LRP2, FZD10, PTCRA, ANGPTL4, ALKBH3, TAF3, MSH6, IFIT1, NASP, TTPA, IL4, FAS, CACNG4, PSMB9, DLL4, CDK6, WNT7A, TMEM45B, IFNGR2, CDK2, TMPRSS2, NANOG, TERT, THY1, TRAF2, APOL6, NDUFA12, LY6E, POLD4, ERBB2, CCR5, PRL, AKAP1, RIPK2, ARID2, CFI, SH2D1B, NTRK2, CD96, IL2RG, RAD50, CALML6, ZBTB20, NDUFA1, CARD9, LILRA4, AR, ITGA1, RAD51, IL5RA, LAMA3, OSM, ITK, REPS1, S100A9, RUNX1T1, COL11A1, SERPINA1, EIF5AL1, MICA, CD14, VTCN1, FGF21, MAP3K20, ITGB1, NOX1, CRABP2, HPGD, AXL, BCAT1, FGF16, WNT3, MGMT, SOCS1, GDF15, IGF1, TBXAS1, NFKB2, CACNA2D4, ZIC2, MCM4, HLA-DQA2, FGFR3, PTPRC, HHIP, MSR1, POU2AF1, CAMP, SSX1, SHC1, TMEM140, IRF5, TLX1, NSD2, NFAM1, ARNT2, TLR4, BLK, ITGA2, TCL1B, OAT, LAMB3, ESR1, TFDP1, ITGA5, THEM4, ATG16L1, GZMH, IL26, COL6A3, CACNA1H, SOX2, HAMP, FLG, MIF, DUSP1, IL5, TNFSF12, FCGRT, ILF3, FZD8, FOXP3, GHR, SFN, RAG1, LY9, MAD2L2, DUSP6, CXCL5, COL1A2, SERINC1, COL4A6, SLC7A5, PVR, SIGLEC1, EFNA1, ITGA8, IRAK4, FANCE, MNX1, PSEN1, PCNA, MYC, RHOA, C1QBP, MECOM, STAT6, PPP3R2, RPTOR, RXRG, MFGE8, PPP3CB, PIAS4, PARP4, CSF2RB, APOM, MAF, ICAM5, IRF8, TDO2, HDAC6, RPS6KA5, LCN2, LYZ, ITGB7, IL23A, DTX4, NF1, CXCL6, IL12RB1, ERCC2, NFE2L2, IL12A, IL22RA2, SPO11, VEGFD, CHUK, GNG12, HES1, ELK1, TSPAN7, WRN, CASP12, KLRB1, CD8B, CASP7, PSMD7, GBP4, LAIR2, RSAD2, PGM2, CTCFL, IRF4, IL1RAPL2, PSPH, DSP, IFT70A, CDK1, COL3A1, CD7, CPA3, C8G, EPO, TANK, IL1RN, PPP3R1, ITGAX, CREBBP, CDH5, STC1, IDH2, GIMAP4, CXCL8, COL4A3, AXIN2, CLEC5A, SOX10, USP9Y, LILRA3, WNT4, PDCD1LG2, SRP54, PPARGC1B, RNLS, DKK4, P4HA2, NUF2, LAMP2, NEIL1, AQP9, STAT2, FGF8, CLU, SERPINB2, DDIT4, IRAK3, ERO1A, JAK3, C1R, GNG7, TNFRSF10D, TNFRSF25, IFNAR1, IL11RA, CCNO, PYCR3, CHAD, KLRG1, CFP, FGF19, NDUFB4, FANCF, FAM124B, APOC3, PMS2, IL10, PECAM1, SPACA3, CMTM6, CMKLR1, UBE2C, GNG4, PAX8, ITGB3, CXCR1, CACNG6, ITGA3, BMP7, IL15, EFNA3, CD4, CACNA2D2, KRT5, GLI1, CD74, HLA-DMB, IKBKG, HGF, MMP9, LEF1, TNFRSF11A, GLI3, FUT4, CREB1, IDH1, DDX43, C6, PDGFRB, PAK3, CREB3L3, TGFBR1, FH, IL4R, SKP2, HERC6, EGFR, PTTG2, WNT3A, CEBPA, CLEC4E, FPR3, HRAS, ICAM4, PTGER4, RAF1, ETV7, CD200, BIRC3, CD69, FGF13, IER3, EIF4EBP1, SMC1A, HSD17B8, HEY1, ICOS, SHC3, TWIST2, CD84, SIGLEC8, THBS1, GZMB, NOG, CXXC5, CD83, TTR, PVRIG, MLH1, LILRB4, CLEC6A, MBNL3, POLE2, TCF3, IL34, TNFSF8, SYCP1, SERPINH1, EHHADH, HACD2, TLR5, MET, FLT3LG, MRC1, ZAP70, ASPG, NCOR2, VCAM1, F2RL1, DEFB134, ALDOA, CTSW, PGR, RHOB, L1CAM, PPP2CB, PRKACG, TNFRSF4, FPR1, MUC4, PPP2R1A, IL13RA2, NKX3-1, IFI27, C1QB, CT45A1, TLR6, CCL19, ASCL1, GMIP, IL12B, C5AR1, SMC1B, PIK3R2, BTLA, CLEC7A, PML, TCL1A, SAMSN1, JAML, ACTR3B, LILRA5, TLR10, DEFB1, CLEC4C, TNF, FUT7, ARG1, HMGN5, NOTCH1, WDR76, IL36R, PLAU, CD1A, BNIP3L, SOST, FANCC, FGF5, NOS3, PLA2G4C, CD33, ATG7, CDKN2A, MMP3, CCL2, LEFTY1, CCL4, PTPRR, APOC2, NAT1, SEMG1, RPL7A, SFRP2, CEACAM1, S100B, FLNA, ADH4, PHGDH, ANGPT2, PDGFD, OTOA, ESR2, MLF1, CARD11, RET, SRD5A2, GPSM3, CD164, FUT8, INPP5D, FUBP1, HLA-A, MMRN2, MIA, AKR1C4, FCGR1A, KBTBD8, CACNA1G, PFKM, OASL, MYBL2, IHH, LGR5, PARP9, NCR1, CD5, SOX17, TAP1, IFNA1, FZD6, MAPK8IP1, BRIP1, PSEN2, CTSH, ZBTB16, FGF12, FPR2, TLR7, APOB, IFI6, CLEC4A, DUSP5, CALML5, CCL18, FOXO4, HDAC10, RAD21, PRKCE, MAP2K4, RB1, SELPLG, RIGI, EP300, ENG, MAGEC2, CTLA4, ITGB6, PLA1A, FYN, STK11, TYK2, FOXL2, JAM3, CNTFR, TAB1, TICAM2, SGK1, PLA2G1B, ENDOG, BAIAP3, CD47, ISG20, E2F4, IL16, POLR2D, NDUFB11, E2F5, TLR9, SRSF2, BID, HK1, NGFR, HSPB1, C1QA, AMH, APP, FCER1A, TET2, ITGB4, IRAK2, CEACAM3, DAB2, LAMC2, ACTA2, IL18RAP, NOTCH3, FGF20, LDHA, MIB1, FANCL, FEN1, TGFB1, KLF4, MEF2C, CXCR4, GABPA, SPP1, RBX1, COL2A1, MRE11, YTHDF2, ROCK1, FAP, TCF7, OLFML2B, FZD3, ETV4, ASPA, BRD4, SPINK1, NPM2, NTF3, HDAC1, CACNA1C, SLC39A6, NPM1, IFITM1, NGF, AMER1, XPA, IBSP, CCR9, LAMB4, KRT1, CHEK1, GRB2, COL4A5, IL2RB, MME, C9, C5, BMPR1B, TFEB, CD244, REL, CKLF, COL6A6, ME2, H2AX, PLK1, OAS2, CBL, IL13, TNFRSF9, COX5B, ADGRE5, CTSS, SMAD9, RPS6KA6, VSIR, HSP90B1, TNFSF11, PLOD2, IFI16, FOXA2, JAK1, EPOR, PDZK1IP1, CDKN2C, SFXN1, CD44, NDUFB8, SERINC5, ASPNAT, TXNIP, TGFB2, FZD4, CTSG, CDK4, CD53, BATF3, ANXA1, HDAC11, KLRC1, MYCT1, MCM2, BLVRA, SERPING1, PRKDC, CCNE1, HOXA9, CR2, HLA-DQB1, IL17RA, BAG1, CCL25, CXCR5, PRR5, ETS1, CD48, SIRT4, GRIN1, CEACAM6, BCL2, POLR2J, DLL3, PTPN11, COL4A4, CDKN2B, CCR1, TAL1, CXCL16, NKX2-1, UBE2T, TNFRSF10C, HIF1A, WNT16, PTGDR2, BMP4, AREG, ANGPT1, APOE, HLA-C, DLL1, LBP, ATF1, CD160, WNT2, IL3RA, GATA3, TNFRSF11B, SLC25A1, GPC4, LILRA1, NODAL, LTF, MYCN, CCL22, AICDA, ASNS, TTK, DKK2, HNF1A, SFRP1, TNFSF9, NLRC5, CD6, IL1R1, WNT5B, HK2, GLUL, UTY, KRT14, MS4A1, UQCRQ, SOS1, GADD45G, GSK3B, CLEC14A, CCL1, CHEK2, SPRY1, CCL17, ITGB8, BAX, ALKBH2, BMP2, ADM, IL1RAP, THBS4, LYN, BLNK, TNFRSF8, PBK, EPCAM, KRT18, JAK2, CDC14A, RIPK1, EYA1, WNT6, NDUFA3, RELA, CX3CL1, CREB5, NUMBL, NDUFB1, RBP4, STAT3, ICAM1, MAPK12, LEP, IRF3, IL20RA, SERINC2, DGLUCY, A2M, CCR4, TNFRSF10A, EIF2AK2, HLA-DRA, CDKN1B, IRF1, IL3, SNCA, MAP3K7, GADD45A, CXCR3, KMT2C, PIK3CG, MAPK3, IL17B, CFD, SELE, CD1D, RELN, NEFL, VEGFA, CXCL9, CTAG1B, EZH2, CIC, LRP6, WNT10B, ATM, APC, GPX4, MLANA, PIK3R1, DOCK9, RRAS2, TLR3, SREBF1, PRLR, TNFSF18, PDPN, CEBPB, CD99, HOXA10, TIAM1, CCL23, RORA, BIRC5, PLA2G2A, ICOSLG, LRRC32, CTSL, COL11A2, IL17F, FGF2, TRAF6, ITGB2, KAT2B, IRF9, MTOR, APOA4, ALCAM, IL17RB, FANCG, CD3G, GTF2H3, IL13RA1, SIX1, SOX11, ASXL1, HLA-DRB3, LAIR1, ITGAM, LAMP3, CD81, FANCB, SHC4, BST1, BDNF, BAMBI, PSMB10, SH2B2, EBI3, CCNA1, MAPK9, SPRY4, BCOR, PLA2G5, E2F3, NDC80, WNT11, CCRL2, HDAC2, IFNA8, TFE3, CLCF1, SMAD2, PRKCG, FSTL3, IGFBP3, TNFRSF1A, AFDN, CCL14, HHEX, CD8A, VEGFC, GRIN2A, DMBT1, MAPKAPK2, ELOB, POLR1G, CCR7, PKP3, THBD, PDGFRA, PLA2G3, ACOT12, VCAN, PALMD, ATRX, RAC3, CD180, CACNA1E, MAPK11, TNFSF10, ATP5F1D, CD2, SAA1, TNFRSF13B, PDGFA, RFC3, FGF9, HDAC5, LGALS3, CACNB2, SFRP4, PITX2, APLNR, ASL, NT5E, HAVCR2, FASLG, SMAP1, TNFRSF18, KIF2C, CDC25B, RFC4, F12, AXIN1, DTX3L, SUV39H2, FOS, MPO, TBK1, TP53, PRKAR2B, PRKCA, TGFBR2, ADORA2A, IL18R1, PPP2R3A, H3-5, HMGA2, PSMB7, ZNF205, F13A1, CD46, BAGE, FOSL1, IL25, ABL1, TAP2, STAT4, OLR1, CD209, CTNNB1, PCK1, PBX1, TSC1, NRP1, RELB, GIMAP6, SKP1, CSF2, NUPR1, PURA, WNT5A, FADD, IFNG, CCL7, ARNT, CDC6, CUL1, ETS2, CD40, LY86, NECTIN2, COX4I1, HSPA1A, H3-3A, IGF2R, FGF18, LAMP1, NFKBIZ, FLT3, PIM1, UQCR10, CSF3R, WNT2B, MUC1, TNFSF13, C4B, IL11, SMARCB1, HLA-DPB1, CREB3L4, PC, JADE1, OTC, PLA2G6, TIE1, SELENOK, SNAI2, ATP2A2, ATG12, IL24, MAPK8IP2, WNT7B, CFB, MPL, LCOR, RNF43, ACVR1C, CD1C, NDUFA6, FOXA1, RRM2, FST, REN, IL6ST, TMEM163, FLNB, CAMK2B, MAVS, TNKS, EGF, IL21R, MYD88, SOCS3, ATF3, GLUD1, CXCL11, CX3CR1, SOD2, FLT1, PEBP1, PYCR2, SLC1A5, ALK, SERINC3, NR4A1, TXK, PPP3CA, IL1A, GRIA3, EDN1, NDUFS8, FZD9, PRKAR1B, STMN1, MAGEA12, CYFIP2, CREB3L1, IL12RB2, LAMA5, RASGRP1, PMCH, CXCR6, CCNB1, ITGAE, HLA-DRB4, EGR1, WNT10A, CD70, KIR3DL3, TBX21, CD27, HLA-G, PBRM1, IFNAR2, CYP8B1, IFNA2, IL7R, GLS, C8B, SMC3, IRAK1, B2M, SETBP1, H3C2, KYAT1, PLA2G4A, MKI67, NFKBIE, PRAME, IRS1, IKBKB, ZBTB32, TRIM21, WIF1, CDH11, FGFR4, SRR, HLA-DPA1, SPANXB1, FGF14, P2RY13, CXCR2, IL33, IL10RA, CEP55, FZD7, RGMB, TRAF1, POLR2H, IL22RA1, CCR6, TRAF3, ERCC6, SPRY2, PRKACA, CCND2, KLRD1, PTPN5, IL15RA, LRRN3, CNOT2, PRM1, CACNA1D, KRT19, HLA-B, C4BPA, MAGEA4, NUP107, TNC, ANLN, HSPA2, CCR2, FBXW7, DST, SMPD3, SP1, S100A8, CCL11, NDUFB10, RAC2, SLAMF6, MNAT1, OAS1, PKMYT1, IFITM2, PLD1, PBX3, TYMP, SIRPA, CD24, CD1E, ADAM12, MARCO, BRD7, IDO1, DUSP8, FGF7, IL32, MAP3K1, CRP, IKBKE, TXN2, BRD3, FGF10, NFIL3, ARG2, CST2, SMAD5, CD55, IFNL2, LRP1, ICAM3, MAPK1, LILRB3, LTK, TACSTD2, ORC6, LY96, TRAF7, FGF1, TIGIT, FOXJ1, FOLH1, CD59, NLRP3, FOXC1, MS4A6A, TWIST1, IL2, CCL8, IFI35, IL1B, CASP1, SPN, COMP, MDC1, HLA-DOA, MASP2, CD37, CR1, DUSP2, TOP2A, NCOR1, TCF7L1, GADL1, MASP1, FCAR, MS4A4A, MAP3K5, NFATC1, ADH6, CMTM4, LIF, SLC11A1, PTEN, CD36, POLB, DTX1, C8A, TPO, TNFRSF17, SLC2A1, MAML2, ABCB1, SHC2, PLA2G4F, PAX3, MTF1, TIRAP, IFNL1, FZD5, FOXM1, JUNB, HLA-DRB5, GPX1, LAG3, ATR, CXCL2, PNMA1, SLC16A1, CD68, ITGAL, CAPN2, RASGRF1, DACH2, JUN, RPL23, MS4A2, CSF1, CD28, AKT1, MAP2K2, AMBP, CD79B, LCK, ARID1A, TNFSF15, TNFRSF1B, PMAIP1, MICB, SYT17, ROR2, NCAM1, ATG10, NFATC4, CTAGE1, NOD2, RIPK3, LGALS9, COX6A1, CACNB3, IL33R, BCL6B, MAGEB2, CD22, SERPINB5, C1S, P4HA1, CMA1, CXXC4, CYBB, FZD2, CD1B, KRAS, FGF4, BST2, PDGFB, E2F1, BBS1, KDM6A, CCL21, PRC1, RPS6, FCRL2, CXADR, RASGRP2, S100A12, U2AF1, LOXL2, ZEB1, PGF, CCNA2, EXO1, HMGA1, MCM5, SMARCA4, ITGAV, CD19, AURKA, IL1R2, WT1, MPPED1, IFIH1, BBC3, CD163, NSD3, ITGA4, IGF1R, SPRED1, RASGRF2, PIN1, GOT2, COL17A1, TLR2, PRF1, IL23R, MED12, CDH3, CD207, LTB, NFATC3, NTHL1, HDC, TNFRSF12A, MAPK14, PTTG1, OAS3, TNFRSF14, CD3E, ACY1, WEE1, GRIN2B, GNA11, S100A7, PPBP, ELMO1, LTBP1, AKT2, PRUNE1, C3, CDC14B, DUSP10, SLAMF1, ALDOC, TPR, CD40LG, MEFV, IL17A, MELK, TLR8, IL21, IRF2, TNFSF14, ENO1, LAMA1, MAP3K13, POLD1, GNLY, COL1A1, FGF22, CDKN2D, CXCL10, FANCA, NR3C1, ANP32B, SIN3A, PFKFB3, ITGA7, EWSR1, MAP3K14, ADA, FGF23, MAP4K2, TOX, INHBB, COL5A1, RIMKLA, GAGE1, NFKBIA, CD247, COL5A2, BRAF, ITGA9, IRGM, BRCA1, MUTYH, RICTOR, RASAL1, MST1R, DPP4, FZD1, CD274, CYLD, PRKAR2A, NDUFA7, NR4A3, IL20RB, H3C10, CCL20, FGFR2, APOA1, NDUFS7, NF2, XCR1, TNR, SNAI1, ZC3H12A, GZMM, PROM1, DUSP4, PCK2, MMP7, ULBP2, CSF1R, TSLP, CHIT1, MRM2, NSD1, JAG1, PSMB8, PSMB5, HLA-DOB, MLLT3, HLA-F, SIGLEC5, CEBPE, GZMA, PRKACB, PTCH1, IL6R, CCL26, IRF7, ACVR1B, TPTE, SIRPB2, CCL15, HSPA6, PYCARD, COLEC12, MTF2, TGFB3, SOCS2, GTF3C1, TBL1XR1, CDKN1C, SOX9, PAK5, STAG2, CCR3, PRKCD, KMT2D, CDH1, FCER2, LDHB, ATP11C, MBL2, GATA2, CD79A, RPS27A, PLA2G10, PTGS2, CACNA2D3, CASP10, PGPEP1, ITGA2B, PDK1, TREM2, TNFSF4, CASP8, NTRK1, NBN, NDUFA11, DTX3, TICAM1, CRLF2, BTK, CASP3, MAPT, TNFSF13B, PPP3CC, MSH2, LTA, PRG2, CYP19A1, COXFA4L2, NDUFA13, CCND1, FUT5, HMGB1, C2, ST6GAL1, CACNG1, NFKB1, SGK2, HCK, ATF2, MAGEC1, FLNC, KITLG, MAPK10, ERG, PPARGC1A, MAGEA1, DIPK2B, PLCG2, GOT1, MAP3K12, NRAS, GNAS, MSRB2, PF4, LILRB1, CCL24, CD276, MX1, STING1, UQCR11, SELL, DAXX, EPM2AIP1, MBNL1, LCP1, MDM4, MCAT, HLA-DMA, PLCB4, GZMK, CD63, API5, CXCL12, SYK, NCF4, PLCE1, KIT, CD300A, FGF6, AKT3, CBLC, PMEL, RASA4, TP73, IL19, RANBP2, CSF3, MMP11, CALML3, STAT5B, GAS1, ARID1B, KLRK1, ITPK1, CDC25C, PLCB1, CCL5, DEPTOR, IL27, IL6, JAG2, RAC1, ECSIT, EOMES, BAP1, CCL16, GDF6, SPOP, RPS6KB1, RAD52, DKK1, SIGIRR, MMP1, ADGRE1, BMP6, BCL10, BMP5, SETD2, HLA-E, C3AR1, BCL2L1, ITGA6, LEPR, LIG4, CCL28, IL18, ATG5, ID4, ACSF3, BCL2A1, BRD2, NECTIN1, JUP, CPSF7, APOA2, NKG7, BCL6, CD9, BRCA2, AIRE, TECR, PIK3CA, IL9, PIK3CD, MAPK8, FGFR1, PRDX5, LTBR, CES3, DDIT3, FBP1, MCM7, RIMKLB, TNFRSF13C, ROPN1, IL22, DSC3, TRAT1, SOS2, MEN1, XRCC4, MYB, RBL2, IFIT2, HELLS, C7, EFNA2, TNFAIP3, CD86, ROBO4, CGAS, HES5, INHBA, FGF3, GRB7, IGLL1, GNGT1, LRP5, CASP9, MERTK, BMP8A, SSX4, PHF6, TYMS, BIRC7, SMAD3, SAMD9, GBP2, ISG15, KRT10, LAT, GPR160, CENPF, MDM2, TNFAIP6, PASD1, SPIB, CXCL13, PNOC, FN1, PRKCB, NOD1, PLA2G4E, IFNB1, SELP, LILRB2, AURKB, MFNG, TSHR, ATOX1, PSAT1, RUNX1, SPINK5, NAALAD2, DNMT1, PAX5, COL27A1, H3C8, TAPBPL, CCND3, PTCD2, IFIT3, MR1, MLPH, FGF11, GPT, CDC25A, NOTCH2, BAD, SLC16A2, NDUFA2, MXI1, EPHA2, PARP12, RORC, PPL, OPN3, KLRF1, MCAM, WIPF1, SLAMF7, LIFR, BMI1, CDC20, KRT7, EGR2, SMAD4, NID2, TNFRSF10B, UBC, LEFTY2, HOXA11, PDCD1, RPA3, GADD45B, PPP2R2B, NDUFB7, PLAT, GATA1, POU5F1, UBA7, CACNB4, NDC1, ENTPD1, PRKAA2, PIK3R5, CCNE2, TMEFF2, NOS1, SBNO2, APH1B, PPP2R2C, CD58, VEGFB, BLM, FGF17, CXCL14, HSD11B1, RAD51C, TPM1, COL24A1, TREM1, NOS2, ZEB2, PLAUR, GBP1, NFATC2, PRMT8, NKD1, BNIP3, TWF1
Column: 10020_2022_467_MOESM4_ESM.xlsx-Patient_ID-Gene; 10020_2022_467_MOESM4_ESM.xlsx-Location-Gene
Caption: clusters (Fig. 2A). The cluster circled in red contains the ROIs 001, 002, 003, 00**4**  Additional file 4. The expression of the 1833 targets from the paracancer tissue and the cancer tissue by DSP analysis

Paper: PMC9013045
